Paper: PMC8918565
Gene lists read by software from the paper's tables and supplementary files (Rummagene). Names were converted to human gene symbols, whatever the organism studied; row order is not kept.

Column: Table_1.docx-0-Gene
Caption: not found in this cohort. All patients presented either compound heterozygous or hemizygous mutations (**Supplementary Table**)  Click here for additional data file
Genes (7): LYST PRF1 RAB27A SH2D1A STXBP2 UNC13D XIAP
